Source: Rummagene, which extracts columns of genes from supplementary tables. Genes are given as human symbols even where the study used another organism, and not in the table's order.

Genes (12): AR, METTL3, YTHDC1, METTL14, FTO, YTHDF1, WTAP, SMARCA4, ALKBH5, TRIM68, GAPDH, TIPARP
Column: 40001_2023_Article_1533.nxml--Gene
Caption: a total of 40 cycles at 95 °C for 2 min, 95 °C for **1**  Primers used in this studyARMETTL3METTL14WTAPFTOALKBH5YTHDF1YTHDC1SMARCA4TIPARPTRIM68GAPDH

Paper: PMC10693040
